Paper: PMC13783597
Gene lists read by software from the paper's tables and supplementary files (Rummagene). Names were converted to human gene symbols, whatever the organism studied; row order is not kept.

Column: 12884_2026_9853_MOESM2_ESM.docx-2-Item
Genes (8): C3 C7 C6 C9 C12orf57 C5 C4A C2
